Source: Rummagene, which extracts columns of genes from supplementary tables. Genes are given as human symbols even where the study used another organism, and not in the table's order.

Genes (6): BAG6 C6orf47 CLIC1 GPANK1 MSH5 PRB3
Column: pone.0328279.s004.docx-0-Functional_group1

Paper: PMC12262841
